Paper: PMC13681319
Gene lists read by software from the paper's tables and supplementary files (Rummagene). Names were converted to human gene symbols, whatever the organism studied; row order is not kept.

Column: mmc2.docx-0-A2ML1
Genes (79): ABAT ABCA12 ABCA3 ABCA4 ABCB11 ABCB4 ABCC2 ABCC4 ABCC8 ABCD1 ABCG5 ABCG8 ABHD12 ACAD8 ACAD9 ACADM ACADS ACADSB ACADVL ACAT1 ACOX1 ACOX2 ACSF3 ACTA1 ACTA2 ACTB ACTC1 ACTG1 ACTN1 ACTN2 ACVRL1 ACY1 ADA ADAMTS13 ADAMTS18 ADAMTS2 ADAMTSL4 ADGRG1 ADNP ADSL AFF2 AGA AGL AGXT AHCY AHDC1 AHI1 AICDA AIFM1 AIMP1 AIPL1 AIRE AK2 AKR1D1 AKT3 ALAD ALAS2 ALDH18A1 ALDH3A2 ALDH4A1 ALDH5A1 ALDH7A1 ALDOB ALG1 ALG13 ALG6 ALG9 ALK ALMS1 ALPK3 ALPL AMACR AMN AMT ANK1 ANK2 ANK3 ANKRD11 ANKS6

Column: mmc2.docx-0-ANO10
Genes (79): ANO6 ANXA11 AP1S1 AP4B1 AP4E1 AP4M1 APC APOB APOL1 AQP2 AQP5 AR ARG1 ARHGEF9 ARID1A ARID1B ARL6 ARPC1B ARSA ARSB ARX ASL ASNS ASPA ASS1 ASXL1 ASXL2 ATF6 ATL1 ATL3 ATM ATP13A2 ATP1A2 ATP1A3 ATP6AP2 ATP6V1B1 ATP7A ATP7B ATP8B1 ATRX AUTS2 AVPR2 BAAT BAG3 BAP1 BARD1 BBS1 BBS10 BBS12 BBS2 BBS4 BBS5 BBS7 BBS9 BCKDHA BCKDHB BCKDK BCL11A BCOR BCS1L BIN1 BLM BLNK BLOC1S3 BMP1 BMPER BMPR1A BRAF BRCA1 BRCA2 BRIP1 BRSK2 BRWD3 BSCL2 BSND BTD BTK BUB1B C1QB

Column: mmc2.docx-0-CA5A
Genes (79): CABP2 CACNA1C CACNA1D CACNA1S CAD CALM1 CALM2 CALM3 CANT1 CAPN3 CAPN5 CARD11 CASK CASQ2 CASR CAT CBL CBS CC2D2A CCDC40 CCDC88C CD247 CD3D CD3E CD3G CD40 CD40LG CD59 CD79A CD79B CDAN1 CDC42 CDC73 CDH1 CDH23 CDH3 CDK13 CDK4 CDK5RAP2 CDKL5 CDKN1B CDKN2A CEACAM16 CEBPA CEL CEP152 CEP164 CEP290 CEP57 CEP78 CERKL CFTR CHAT CHD2 CHD7 CHD8 CHEK2 CHRNE CHRNG CIB2 CIITA CISD2 CLCN1 CLCN4 CLCNKB CLDN14 CLN3 CLN5 CLN6 CLN8 CLPP CLRN1 CNGA3 CNGB3 CNKSR2 CNNM4 CNOT3 CPAP DNAAF19

Column: mmc2.docx-0-CNTNAP2
Genes (79): COA7 COCH COL11A2 COL17A1 COL1A1 COL27A1 COL2A1 COL3A1 COL4A3 COL4A4 COL5A1 COL6A2 COL6A3 COL7A1 COQ4 CORO1A COX10 COX15 COX20 COX6B1 CPS1 CPT1A CPT2 CR2 CRADD CRB1 CRB2 CRBN CREBBP CRTAP CSNK2B CSRP3 CSTB CTCF CTH CTLA4 CTNNB1 CTNS CTSA CTSC CTSF CTSK CUL3 CUL4B CYBA CYBB CYLD CYP11A1 CYP11B1 CYP11B2 CYP17A1 CYP19A1 CYP1B1 CYP21A2 CYP27A1 CYP27B1 CYP4V2 CYP7B1 DAG1 DBT DCAF17 DCLRE1C DCX DDB2 DDC DDR2 DDX11 DDX3X DDX41 DEPDC5 DES DGAT1 DGUOK DHCR24 DHCR7 DHDDS DHTKD1 DIAPH1 DICER1

Column: mmc2.docx-0-DIS3L2
Genes (79): DKC1 DLAT DLD DLG3 DLL3 DMD DNAH1 DNAH11 DNAH5 DNAH8 DNAI1 DNAI2 DNAJB11 DNAJB2 DNAJC12 DNAJC19 DNAJC5 DNM1 DNM1L DNM2 DNMT1 DNMT3B DOCK6 DOK7 DOLK DSC2 DSG2 DSP DST DTNBP1 DUOX2 DUOXA2 DYNC2H1 DYRK1A DYSF DZIP1L EARS2 ECHS1 EDA EDN3 EFEMP1 EFEMP2 EFNB1 EGFR EGR2 EHMT1 EIF2AK3 EIF2B1 EIF2B2 EIF2B3 EIF2B4 ELANE ELP1 ENG EOGT EP300 EPB42 EPCAM EPG5 EPM2A ERBB3 ERCC2 ERCC3 ERCC4 ERCC5 ERCC6 ERCC8 ERF ESPN ESRRB ETFA ETFDH ETV6 EVC EVC2 EXOSC3 EXT1 EXT2 EYA1

Column: mmc2.docx-0-EYA4
Genes (79): EYS F10 F11 F12 F13A1 F2 F5 F8 F9 FAH FAM161A FANCA FANCC FANCD2 FANCE FANCF FANCG FANCI FANCL FARS2 FBN1 FBP1 FBXL4 FBXO7 FERMT3 FGA FGB FGD1 FGD4 FGFR1 FGFR2 FGFR3 FH FKBP10 FKRP FKTN FLAD1 FLCN FLI1 FLNA FLNC FLVCR1 FMO3 FMR1 FOLR1 FOXC1 FOXE3 FOXG1 FOXN1 FOXP1 FOXP2 FRAS1 FREM2 FRMD4A FTSJ1 FUCA1 FXN G6PC3 G6PD GAA GABRA1 GABRB3 GABRG2 GAD1 GALC GALE GALNS GALNT3 GALT GAMT GAN GANAB GATA1 GATA2 GATA3 GATAD2B GATM GBA1 GBE1

Column: mmc2.docx-0-GCDH
Genes (79): GCH1 GCK GDAP1 GDF2 GDF5 GDI1 GFAP GFI1B GFM1 GFM2 GGCX GHR GHRHR GJB1 GJB2 GJB3 GJB6 GLA GLB1 GLDC GLE1 GLS GLUD1 GLUL GNAI1 GNAO1 GNB4 GNE GNPAT GNPTAB GNPTG GNS GORAB GP1BA GP6 GP9 GPC3 GPSM2 GPT2 GREM1 GRHPR GRIA3 GRIK2 GRIN1 GRIN2A GRIN2B GRIN2D GRIP1 GRK1 GRXCR1 GRXCR2 GSDME GSS GSTZ1 GUCY2D GUSB GYS2 HAAO HACD1 HADH HADHA HADHB HAMP HAX1 HBA1 HBA2 HBB HCFC1 HDAC8 HEXA HEXB HFE HGD HGSNAT HINT1 HJV HLCS HMGCL HMGCS2

Column: mmc2.docx-0-HMOX1
Genes (79): HNF1A HNF1B HNF4A HNRNPU HOGA1 HOMER2 HOXA1 HPD HPDL HPRT1 HPS1 HPS3 HPS4 HPS5 HPS6 HRAS HRG HSD17B10 HSD17B3 HSD3B2 HSD3B7 HSPB8 HSPG2 HTRA2 HUWE1 HYAL1 HYDIN HYLS1 IDS IDUA IFT122 IGHMBP2 IGLL1 IGSF1 IKBKB IKBKG IL1RAPL1 IL2RG IL7R ILDR1 INVS IQSEC2 ITGA2B ITGA6 ITGB3 ITGB4 ITK ITPR1 IVD IYD JAK3 JPH2 KANSL1 KAT6A KBTBD13 KCNA2 KCNB1 KCNE1 KCNH2 KCNJ1 KCNJ11 KCNK3 KCNMA1 KCNQ1 KCNQ2 KCNQ3 KCNQ4 KCNT1 KCTD7 KDM5B KDM5C KDM6B KDR KIF11 KIF1A KIF21A KIF5A KIF5C KIT

Column: mmc2.docx-0-KLHL40
Genes (79): KLHL41 KMT2A KMT2D KMT5B KNG1 L1CAM LAMA2 LAMA3 LAMB1 LAMB3 LAMC2 LAMP2 LARGE1 LARS2 LAT LCK LDLR LDLRAP1 LGI1 LHFPL5 LHX3 LIPA LIPT1 LITAF LMNA LMX1B LOXHD1 LPAR6 LPIN1 LPL LRAT LRP2 LRPPRC LRTOMT LZTR1 MAGEL2 MAK MAN2B1 MANBA MAOA MAP2K1 MAP3K20 MAPKBP1 MARVELD2 MAT1A MATR3 MAX MBD5 MBTPS2 MCCC1 MCCC2 MCFD2 MCOLN1 MCPH1 MECOM MECP2 MECR MED12 MED13L MED17 MEF2C MEFV MEGF10 MEGF8 MEN1 MESP2 MET MFAP5 MFF MID1 MKKS MKS1 MLC1 MLH1 MLH3 MLYCD MMAA MMAB MMACHC

Column: mmc2.docx-0-MOCS1
Genes (79): MOCS2 MOGS MPI MPIG6B MPL MPV17 MPZ MRAS MRE11 MSH2 MSH3 MSH6 MSRB3 MSX2 MTAP MTHFR MTM1 MTMR2 MTOR MTR MTRR MTTP MUSK MUTYH MVK MYBPC3 MYH11 MYH14 MYH2 MYH7 MYH9 MYL2 MYL3 MYLK MYMK MYO18B MYO5A MYO7A MYPN MYT1L NAA10 NAGA NAGLU NAGS NBEA NBEAL2 NBN NCF2 NDP NDRG1 NDUFA1 NDUFA11 NDUFA13 NDUFA2 NDUFA9 NDUFAF5 NDUFAF6 NDUFAF8 NDUFB10 NDUFB11 NDUFB8 NDUFC2 NDUFS2 NDUFS3 NDUFS6 NDUFS8 NDUFV1 NEB NEDD4L NEFH NEK8 NEU1 NEXMIF NF1 NF2 NFKB1 NFKB2 NHEJ1 NHLRC1

Column: mmc2.docx-0-NHS
Genes (79): NIPBL NLGN3 NLGN4X NMNAT1 NOD2 NPC1 NPC2 NPHP3 NPHP4 NPHS1 NPHS2 NR0B1 NR2E3 NR3C2 NR4A2 NRAS NRXN1 NSD1 NSD2 NSDHL NSMCE3 NSUN2 NTRK1 NUBPL NYX OAT OCA2 OCRL OFD1 OGT OPA1 OPA3 ORAI1 OSBPL2 OSTM1 OTC OTOA OTOG P2RX2 P3H1 PACS1 PAH PAK3 PALB2 PANK2 PAX2 PAX3 PAX7 PC PCBD1 PCCB PCDH15 PCDH19 PCGF2 PCNT PCSK9 PCYT1A PDGFRA PDHA1 PDHB PDSS2 PDX1 PDZD7 PEPD PET100 PEX10 PEX11B PEX12 PEX14 PEX16 PEX19 PEX2 PEX26 PEX5 PEX6 PFKM PFN1 PGM3 PHF6

Column: mmc2.docx-0-PHF8
Genes (79): PHGDH PHKB PHKG2 PHOX2B PHYH PIGA PIGN PIGO PIK3CA PIK3CD PIK3R1 PIK3R2 PIP5K1C PJVK PKD2 PKHD1 PKP2 PLA2G6 PLAA PLAU PLEKHG5 PLG PLOD1 PLP1 PMM2 PMS2 PNKP PNPO POC1A POGZ POLG POLH POLR2A POMGNT1 POMGNT2 POMT1 POMT2 PORCN POU1F1 POU3F4 POU4F3 PPM1D PPP1CB PPP2R5D PPT1 PQBP1 PRCD PRDM5 PRF1 PRICKLE1 PRKAG2 PRKAR1A PRKCSH PRKDC PROC PRODH PROP1 PRPS1 PSAP PSAT1 PSPH PTCH1 PTCHD1 PTEN PTPN11 PUF60 PURA PUS1 PYCR1 PYGL PYGM QDPR RAB23 RAB27A RAB39B RAB3GAP1 RAB7A RAD21 RAD51C

Column: mmc2.docx-0-RAF1
Genes (78): RAG1 RAG2 RAI1 RAPSN RARS2 RASGRP2 RB1 RBM20 RBM8A RCBTB1 RDH12 RDH5 RDX RECQL4 REN RET RGS9 RHAG RHBDF2 RIPOR2 RLBP1 RNASEH2A RNASEH2B RNASEH2C ROGDI RPE65 RPGR RPGRIP1L RPL10 RPS10 RPS24 RPS6KA3 RS1 RSPH1 RSPH4A RSPH9 RTEL1 RUNX1 RXYLT1 RYR1 RYR2 S1PR2 SACS SAMD9 SAMHD1 SARS2 SATB2 SBDS SBF1 SBF2 SCARB2 SCN11A SCN1A SCN1B SCN2A SCN3A SCN4A SCN5A SCN8A SCNN1A SCNN1G SCO1 SCO2 SDHAF2 SDHB SDHC SDHD SEC23B SEC61A1 SEC63 SELENON SEPSECS SERAC1 SERPINA1 SERPINB6 SERPINC1 SERPIND1 SERPINE1

Column: mmc2.docx-0-SERPINF2
Genes (79): SET SETBP1 SETX SGCA SGCD SGSH SH3TC2 SHANK2 SHANK3 SKI SKIC2 SLC12A1 SLC12A3 SLC12A6 SLC16A2 SLC17A5 SLC19A2 SLC19A3 SLC1A2 SLC1A3 SLC1A4 SLC22A5 SLC25A13 SLC25A15 SLC25A20 SLC25A4 SLC25A46 SLC26A2 SLC26A3 SLC26A4 SLC27A4 SLC2A1 SLC2A2 SLC34A3 SLC35A2 SLC35A3 SLC37A4 SLC38A8 SLC39A4 SLC39A7 SLC3A1 SLC45A2 SLC4A1 SLC4A11 SLC4A3 SLC52A2 SLC52A3 SLC5A5 SLC5A7 SLC6A1 SLC6A19 SLC6A8 SLC7A7 SLC7A9 SLC9A6 SLFN14 SLITRK6 SMAD2 SMAD3 SMAD4 SMAD9 SMARCA2 SMARCA4 SMARCAL1 SMARCB1 SMARCE1 SMC1A SMC3 SMCHD1 SMN1 SMN2 SMPD1 SMPX SMS SNAP29 SNRNP200 SNX10 SOD1 SOX10

Column: mmc2.docx-0-SOX5
Genes (79): SPEG SPG11 SPR SPTAN1 SPTBN4 SRC SRD5A2 SSBP1 ST3GAL3 ST3GAL5 STAC3 STAR STAT3 STIM1 STK11 STK4 STRC STX11 STXBP1 STXBP2 SUCLG1 SUFU SUMF1 SUOX SURF1 SYN1 SYNE4 SYNGAP1 SYNJ1 SYP SZT2 TACO1 TANGO2 TAOK1 TARDBP TAT TBCD TBCE TBL1XR1 TBR1 TBX19 TBX4 TBX5 TBXAS1 TCF12 TCF20 TCF4 TCF7L2 TCIRG1 TCN2 TCOF1 TECPR2 TECTA TERT TF TFR2 TG TGFB2 TGFBR1 TGFBR2 TGM1 THBD THPO TIMM50 TIMM8A TIMP3 TK2 TMC1 TMEM126B TMEM127 TMEM216 TMEM231 TMEM237 TMEM43 TMIE TMPRSS3 TNFRSF13B TNNC1 TNNI3

Column: mmc2.docx-0-TNNT2
Genes (79): SKIC3 TNRC6B TNXB TP53 TPK1 TPM1 TPM2 TPM3 TPM4 TPO TPP1 TRAPPC9 TRDN TREX1 TRHR TRIM32 TRIM8 TRIO TRMU TRPM6 TRPV4 TSC1 TSC2 TSEN54 TSFM TSHB TSHR TSPAN7 TTC19 TTC7A TTN TTPA TTR TUBA4A TUBB1 TUBB2B TUBB4B TULP1 TYMP TYR TYRP1 UBE2A UBE3A UBE3B UBQLN2 UBR1 UNC13D UNC80 UNG UPF3B UQCRC2 USH1C USH1G USH2A USP7 VAPB VCAN VCL VCP VDR VHL VIPAS39 VKORC1 VLDLR VPS11 VPS13A VPS33B VPS35 VPS45 VPS53 VRK1 VSX2 VWF WAC WAS WASHC5 WDR45 WDR62 WFS1

Column: mmc2.docx-0-WHRN
Genes (19): WNT10A WRAP53 WRN WT1 WWTR1 XPA XPC XPNPEP3 ZAP70 ZBTB24 ZC4H2 ZDHHC9 ZEB2 ZFYVE26 ZMPSTE24 ZNF292 ZNF462 ZNF469 ZNF711
